Paper: PMC6306419
Source: Rummagene, which extracts columns of genes from supplementary tables. Genes are given as human symbols even where the study used another organism, and not in the table's order.

Column: fmed-05-00356.nxml--Gene_symbol
Caption: identified by siRNA screen four HIF-2α-regulated genes that inhibited endothelial sprouting during prolonged hypoxia: ARR**D**  Top (q < 0.05) 17 down regulated genes by hypoxia (VT-stimulated PB-ECFCs)CCL8C3IL1BKYNUEFNB2PLK1ADAMTS1DLGAP5CD200CHST1BUB1BPAK6TNFRSF11BTOP2ABMXRRM2MKI67
Genes (17): ADAMTS1, BMX, BUB1B, C3, CCL8, CD200, CHST1, DLGAP5, EFNB2, IL1B, KYNU, MKI67, PAK6, PLK1, RRM2, TNFRSF11B, TOP2A
